Source: Rummagene, which extracts columns of genes from supplementary tables. Genes are given as human symbols even where the study used another organism, and not in the table's order.

Genes (28): ATM, ATR, BARD1, BLM, BRCA1, BRCA2, BRIP1, CDK12, CHEK2, FANCA, FANCC, FANCD2, FANCE, FANCF, FANCG, FANCI, FANCL, FANCM, MRE11, NBN, PALB2, PPP1R12C, RAD50, RAD51C, RAD51D, RECQL, WRN, XRCC3
Column: media-5.xlsx-DDR364_library_guide_barcode_de-Gene; media-5.xlsx-ClinVar_update_Dec2023-Gene; media-8.xlsx-Chemo_IR_FDR_LFC_KStest-Target_gene; media-8.xlsx-Fisher_test_chemo-gene

Genes (10): CCNA2, CCNB1, CDC20, CDKN1A, CENPE, DDB2, FDXR, KIF20A, POLR2A, PPIB
Column: media-6.xlsx-RNAmap_12gene_pilot_design-Target_Gene; media-6.xlsx-RNAmap_12gene_pilot_codebook-Unnamed_0; media-8.xlsx-RNAmap_spots_RNAseq_TPM-ENSG_ID; media-8.xlsx-RNAmap_spots_RNAseq_TPM-Gene

Genes (23): ATM, ATR, BARD1, BLM, BRCA1, BRCA2, BRIP1, CDK12, CHEK2, FANCA, FANCD2, FANCE, FANCF, FANCG, FANCI, FANCL, FANCM, MRE11, NBN, PALB2, PPP1R12C, RAD51C, RAD51D
Column: media-8.xlsx-Fisher_test_irradiation-gene

Paper: PMC10793456
